Gene lists read by software from the paper's tables and supplementary files (Rummagene). Names were converted to human gene symbols, whatever the organism studied; row order is not kept.

Genes (5): TGFB1, CD274, ITGB2, PDCD1LG2, VEGFA
Column: ADVS-13-e13414-s003.xlsx-Supplementary_Table_5-Unnamed_2

Paper: PMC12866694
